Paper: PMC7127151
Gene lists read by software from the paper's tables and supplementary files (Rummagene). Names were converted to human gene symbols, whatever the organism studied; row order is not kept.

Column: main.nxml--Receptor
Caption: TLR mRNA, protein and/or ligand responses have been described in several testicular cell types (**Table 1**)  Toll-like receptor expression in rat and mouse Sertoli cellsTLR1TLR2TLR3TLR4TLR5TLR6TLR7TLR8aTLR9TLR10bTLR11TLR12TLR13
Genes (10): TLR7, TLR1, TLR4, TLR5, TLR6, TLR2, TLR8, TLR9, TLR10, TLR3
